Paper: PMC7606466
Source: Rummagene, which extracts columns of genes from supplementary tables. Genes are given as human symbols even where the study used another organism, and not in the table's order.

Column: v1.xml-Table_1-Unnamed_1
Genes (10): PFKL RPE PFKM ALDOA GLYCTK PRPS1 ALDOC PGLS GPI DERA

Column: v1.xml-Table_2-Gene_Symbol
Genes (37): TRAP1 CDKN1A KLF11 PTK2 YAP1 MAPK9 LIMK2 SOS1 TGFB1I1 PML ZEB2 CAV1 TGFBR3 WWP1 RAF1 NEDD9 DAB2 UCHL5 ROCK1 MET ZEB1 ITGB3 SMAD4 ITGB4 MEF2C FN1 SNW1 PRKAR2A SMAD2 APP CCND1 ETS1 SHC1 AKT1 HDAC1 SPTBN1 STRAP

Column: v1.xml-Table_3-Gene_Symbol
Genes (18): MAGED4B FBN1 MAGED2 ITGB3 LGALS3 ITGB4 CCBE1 GPNMB FBN2 TMEM8B CELSR1 TGFBI ITGB2 MFGE8 MPZL1 SDC1 PRDX1 LTBP4
